Paper: PMC6642221
Source: Rummagene, which extracts columns of genes from supplementary tables. Genes are given as human symbols even where the study used another organism, and not in the table's order.

Column: mmc1.docx-1-Symbol
Caption: Supplementary material
Genes (36): C6orf58, CA4, CEACAM5, CEACAM7, CLDN18, CXCL11, CXCL17, CXCL5, DUOX2, DUOXA1, DUOXA2, GKN1, GKN2, GZMH, IFI6, ISG15, KRT17, LCN2, LGALS9C, LTF, MMP1, MSMB, MT1B, MUC1, MX2, OASL, PGA4, PI3, PLAUR, PRSS1, PSCA, S100P, SAA1, SAA2, SLPI, TFF1
